Paper: PMC10671827
Source: Rummagene, which extracts columns of genes from supplementary tables. Genes are given as human symbols even where the study used another organism, and not in the table's order.

Column: genes-14-02010.nxml--eQTL_Gene
Caption: expression. For the SNP × DX analysis, two SNPs were associated with altered expression. **Table 2**  Summary of eQTL findings in ADNI whole blood analysis, GTEx database lookup, and AMP-AD brain eQTL. ● indicates significant eQTL association with the SNP in the indicated brain region. “NA” indicates there was no association with the gene in the dataset, “-“ indicates the SNP was not available in the dataset. An * indicates the SNP is from the SNP × DX association analysis. WB = Whole blood, Brain-Hipp = Brain Hippocampus, Brain-cb = Brain-CerebellumMayoBM-22RCAN3FUCA1HLA-DQA1HLA-DQB1FCARKIR2DS4KIR3DL1RDH16STAT6TPTEP1XKR3ZNF826PKIR3DL2KANSL1-AS1LRRC37A4PARL17BMAPK8IP1HLA-BC4AHLA-DQA2HLA-DQB2HLA-DRB1ADSLMCHR1
Genes (20): RDH16, HLA-DQB1, HLA-B, C4A, RCAN3, FUCA1, KIR3DL1, ARL17B, FCAR, MAPK8IP1, KIR3DL2, HLA-DQB2, HLA-DQA1, ADSL, HLA-DQA2, STAT6, XKR3, HLA-DRB1, MCHR1, KIR2DS4
